Gene lists read by software from the paper's tables and supplementary files (Rummagene). Names were converted to human gene symbols, whatever the organism studied; row order is not kept.

Genes (6): CCN1, CD151, CD5L, FOLH1, STEAP1, UCHL1
Column: biomolecules-14-00847.nxml-Table_1-Cargo

Paper: PMC11275243
